Paper: PMC9069069
Gene lists read by software from the paper's tables and supplementary files (Rummagene). Names were converted to human gene symbols, whatever the organism studied; row order is not kept.

Column: main.nxml--Gene
Caption: 602830, H4C6 (HIST1H4F; MIM: 602824), H4C9 (HIST1H4I; MIM: 602833), and H4C11 (HIST1H4J) (Figure 1A, **Table 1**)  Variants identified in H4 genesH4C3H4C4H4C5H4C6H4C9H4C11
Genes (6): H4C5 H4C11 H4C9 H4C6 H4C4 H4C3
